Paper: PMC12578325
Gene lists read by software from the paper's tables and supplementary files (Rummagene). Names were converted to human gene symbols, whatever the organism studied; row order is not kept.

Column: ppat.1013582.s002.xlsx-Fig_2B_VP2_coloc-coloc_with
Genes (5): LAMP1 EXOC7 CD63 TSG101 EXOC2
